Gene lists read by software from the paper's tables and supplementary files (Rummagene). Names were converted to human gene symbols, whatever the organism studied; row order is not kept.

Genes (24): AMBRA1 ATG12 AVEN BAD BCL2L11 BECN1 BIK BLID BMF BNIP1 BNIP2 BNIP3 BNIP3L BNIPL CASP3 CLU HRK HUWE1 ITM2B MOAP1 MYCBP2 PCNA PMAIP1 RAD9A
Column: 42003_2020_1557_MOESM3_ESM.xlsx-Figure_4-Unnamed_1
Caption: Source data for figures are provided at Supplementary Data **1**  Supplementary Data 1

Genes (41): ATG10 ATG12 ATG16L1 ATG16L2 ATG3 ATG4A ATG4B ATG4C ATG4D ATG5 ATG7 ATG9A ATG9B BECN1 CTSB CTSC CTSD CTSH CTSL CTSO CTSS LAMP1 LAMP2 MAP1LC3A MAP1LC3B NBR1 PIK3C3 PIK3CG PIK3R4 RAB7A SNAP29 SQSTM1 STX17 VAMP8 VPS11 VPS16 VPS18 VPS33A VPS33B VPS41 WIPI1
Column: 42003_2020_1557_MOESM3_ESM.xlsx-Figure_5-Unnamed_1
Caption: Source data for figures are provided at Supplementary Data **1**  Supplementary Data 1

Paper: PMC7782481
